Gene lists read by software from the paper's tables and supplementary files (Rummagene). Names were converted to human gene symbols, whatever the organism studied; row order is not kept.

Genes (55): AADAC, ACVR1C, ADGRD2, ADH1B, ADIPOQ, ANGPTL7, APOB, AQP7, ARHGAP36, C14orf180, CA4, CIDEA, COL10A1, COL11A1, CSF3, CST1, CST2, CST4, EPYC, ESM1, GJB2, GLRA3, GLYAT, GPD1, GRM4, HEPACAM, HEPN1, HSPB7, IBSP, IGFL3, KCNIP2, KCNJ16, LEP, LHCGR, MMP11, MYBL2, MYOC, NKAIN1, NPW, PCK1, PITX1, PLIN1, PLIN4, PLPP4, PNLIPRP3, SCARA5, SCT, SLC19A3, SLCO1B3-SLCO1B7, SULT1C3, TAT, TIMP4, TRARG1, UBE2C, VEGFD
Column: oncotarget-07-54488-s002.docx-0-Gene_Symbol
Caption: list of 57 concordant genes entities (21 upregulated and 36 downregulated) (Figure 1C and **Supplementary Table 1**)

Paper: PMC5342357
